Paper: PMC6998322
Gene lists read by software from the paper's tables and supplementary files (Rummagene). Names were converted to human gene symbols, whatever the organism studied; row order is not kept.

Column: 12920_2020_Article_670.nxml--Associated_Gene
Caption: using the Illumina Infinium HumanMethylation450 Beadchip (HM450). Following quality control, pre-processing and normalisation, all **3**  Top differentially methylated regions (DMRs) identified between CD individuals and non-affected controls (|Δβ| > 5%, p < 0.05)HLA-DPB1RGPD8FAR2P1SRXN1ZANHLA-BPDCD6IPP2SMYD3MIR4520–2ZFYVE19HLA-DQB1SLC17A3ATHL1TBCALTB4R2
Genes (12): ZFYVE19 SRXN1 RGPD8 ZAN PGGHG HLA-DQB1 SLC17A3 HLA-DPB1 HLA-B LTB4R2 TBCA SMYD3
